Paper: PMC8845394
Source: Rummagene, which extracts columns of genes from supplementary tables. Genes are given as human symbols even where the study used another organism, and not in the table's order.

Column: 12864_2022_8357_MOESM3_ESM.docx-2-Gene_symbol
Caption: This new version of MutationalPatterns (v.**3**)  Additional file 3: Additional tables containing extra data that can help the reader better understand the manuscript. Table S1. List of new features and bugfixes. Table S2. The potential damage of mutational signatures. Table S3. The genes used for the signature potential damage analysis. Table S4. Overview of the source of the replication timing data
Genes (9): ARID1A, BRAF, BRCA2, CDKN2A, KRAS, NRAS, PTEN, TERT, TP53
